Paper: PMC8371838
Gene lists read by software from the paper's tables and supplementary files (Rummagene). Names were converted to human gene symbols, whatever the organism studied; row order is not kept.

Column: 12885_2021_Article_8674.nxml--MCMs
Caption: As shown in Fig. 2 and Table **1**  Significant changes in MCM expression at the transcription level between cervical cancer tumor and normal tissues (ONCOMINE)MCM2CESCECCCESCMCM3MCM4HG-CINMCM5MCM6MCM7MCM8MCM9MCM10
Genes (9): MCM4, MCM3, MCM2, MCM9, MCM8, MCM7, MCM6, MCM5, MCM10
